Gene lists read by software from the paper's tables and supplementary files (Rummagene). Names were converted to human gene symbols, whatever the organism studied; row order is not kept.

Genes (36): GZMA, CFD, TSPAN7, LTF, ACSS3, TMEM176A, DEFA4, CCL3, S1PR1, ITM2A, RGS5, KLF2, TMEM176B, GIMAP1, NPY1R, TFPI, CAMP, SPARCL1, DEFA3, CAPN6, PLA2G2A, CYP1B1, DNASE1L3, ACKR1, PECAM1, NR2F2, CALCRL, CA12, APOE, HEY1, IGF2, ERN2, CACNA1A, GPR34, CSN1S1, CTHRC1
Column: Table5.DOCX-0-node_genes
Caption: Click here for additional data file

Genes (40): DEFA3, DEFA4, PECAM1, TFPI, RAD54L, NHSL3, CACNA1A, PARM1, CYP1B1, CTHRC1, ITM2A, AXDND1, ACKR1, ACSS3, SPARCL1, CAMP, HEY1, IGF2, TSPAN7, PLA2G2A, CAPN6, GPR34, NR2F2, GZMA, CSN1S1, CALCRL, NPY1R, TMEM176B, ERN2, CFD, GIMAP1, CA12, CCL3, APOE, DNASE1L3, TMEM176A, S1PR1, KLF2, RGS5, LTF
Column: Table3.DOCX-0-co-DEGs
Caption: Click here for additional data file

Paper: PMC10164984
